Gene lists read by software from the paper's tables and supplementary files (Rummagene). Names were converted to human gene symbols, whatever the organism studied; row order is not kept.

Genes (6): BGLAP, BGN, GAPDH, LUM, PPARG, SCD
Column: expanim-65-125.nxml--Gene
Caption: chondrocytes, and adipocytes was determined by RT-qPCR analysis of expression levels of differentiation markers (**Table 1**)  Primers used in this studyGAPDHBGLAPBGNLUMPPARGSCD

Paper: PMC4873481
